Source: Rummagene, which extracts columns of genes from supplementary tables. Genes are given as human symbols even where the study used another organism, and not in the table's order.

Genes (35): ACTA2, COL1A1, COL1A2, COL3A1, COL4A1, COL4A2, COL4A3, COL4A4, COL4A5, COL4A6, COL5A1, COL5A2, COL5A3, COL6A1, COL6A2, COL6A3, DES, FGF1, FGF2, FGFR1, FGFR3, GFAP, MMP14, MMP2, PDGFB, TGFB1, TGFB2, TGFB3, TGFBR1, TGFBR2, TGFBR3, TIMP1, TIMP2, TLR3, TLR4
Column: elife-74513-supp8.xlsx-Canonical_HSC_txt_zScore-Unnamed_0
Caption: reads were shown regardless of their expression patterns. Z-score values are also provided in **Supplementary file 8**  HSC and Liver Cirrhosis Gene Signatures.This table lists the zScore of the genes analyzed for each signature

Genes (97): ABCC9, ADAMTS2, AFAP1L2, AHNAK2, AMOTL2, ANGPTL2, ANKRD1, ANTXR1, AXL, B3GNT9, BDNF, BGN, BOK, C1QTNF2, CCBE1, CDH2, CDK14, COL5A2, CRYAB, CYGB, DCBLD2, DDR2, EDNRA, EFEMP2, EREG, FKBP10, FOXS1, GNAI1, GPR176, GUCY1A2, HAND2, HGF, HHIP, HS3ST3A1, HSPB7, IL1R1, IRAK1BP1, ITGA9, KDELR3, KHDRBS3, LMCD1, LMOD1, LOXL2, LRRC27, MARK1, MASP1, MSC, NAP1L5, NEXN, NGF, NT5DC3, NTM, PAMR1, PDE1A, PDE3A, PDGFRA, PDGFRB, PLOD2, PPP1R14A, PRICKLE2, PTCHD4, PTH1R, RBFOX2, RBMS3, RELN, RERG, RGS7, RPP25, SAMD5, SCARF2, SDC3, SEMA3A, SEMA3D, SEMA6D, SRPX2, STEAP1, STEAP2, SVEP1, SYDE1, TAGLN, TBX20, TEAD1, TGFB1I1, TGFB3, TLN2, TNC, TNFRSF11B, TNS3, TNXB, TPM1, TSLP, VEGFB, VEGFC, VGLL3, VSTM4, ZFPM2, ZNF469
Column: elife-74513-supp8.xlsx-HSC_Zhang_et_al_2016_txt_zScore-Unnamed_0

Genes (69): A2M, ACTA2, AGT, AHR, ALAD, ANKS6, ARNT, ARRB1, ATP7B, BAMBI, CCL2, CCN2, CD14, CD9, COL1A1, COL1A2, COL3A1, COL5A2, COMMD1, CTNNB1, CYBA, CYP27A1, CYP2R1, DHCR7, F2R, F3, FBN1, FGF2, FGF7, FLT1, HDAC2, HGF, IGFBP2, IL6, JUND, KRT18, KRT8, LAMC2, LGALS1, LGALS3BP, LOX, LOXL1, LUM, MMP2, NFE2L2, NPC1, PCOLCE, PEMT, PLAU, PLOD2, PTEN, RGN, SERPING1, SERPINH1, SLC13A4, SMAD3, SPARC, STAT1, TAGLN2, TGFB1, TGFBR1, THBS1, TMEM67, TNFRSF1B, TRPM7, UNC93B1, VEGFA, VIM, VTN
Column: elife-74513-supp8.xlsx-Disgenet_Liver_Cirrhosis_txt_zS-Unnamed_0

Paper: PMC9135407 (part 2 of 2)
